Paper: PMC7968124
Gene lists read by software from the paper's tables and supplementary files (Rummagene). Names were converted to human gene symbols, whatever the organism studied; row order is not kept.

Column: CTM2-11-e364-s007.csv--Unnamed_2
Caption: (Figure 4C). Immuno‐infiltration status deconvolution by single sample gene set enrichment analysis (ssGSEA) (Table **S4**)  Table S4 Immune‐Infiltration gene set for ssGSEA  Click here for additional data file
Genes (28): ABAT ABCD1 ABHD3 ACADM ACAP1 ACP5 ACTN4 ADAM28 ADAMTS3 ADRM1 AICDA AIF1 AIM2 AKT3 ASB2 ASGR2 ATM B3GAT1 BTN2A2 CBX6 CCL3L1 CCR2 CD22 CD70 CREB5 CYP27A1 GIPR IL17A

Column: CTM2-11-e364-s007.csv--Unnamed_3
Genes (27): ADAM12 AHCYL1 AHNAK AHSA1 APOL3 AQP9 AXL BIRC3 C1QC CASP3 CCL1 CCNA2 CD101 CD14 CD180 CD72 CDA CDK5R1 CFP CPA3 CSRP2 CYBB DAB2 DDX55 IL17RA SMCO4 TBX21

Column: CTM2-11-e364-s007.csv--Unnamed_4
Genes (27): ADAM8 ADCY9 ALDH1A2 ARHGAP10 ASGR1 BRIP1 BST2 BTN3A2 C1GALT1C1 C2CD4A C5orf15 CAPG CASQ1 CCL14 CD109 CD2 CD79B CDKN3 CHST15 CLEC5A CMA1 DAPK1 DDX17 DYRK2 IRAG2 NIBAN3 PDCD1

Column: CTM2-11-e364-s007.csv--Unnamed_5
Genes (28): AHCYL2 ALDH3A2 AQP3 ATP10D BCL6 BLK C1orf54 C2CD4B CCL20 CCL23 CCL3L3 CCT6B CD1D CD300E CD86 CDH2 CDHR1 CLCN5 CNPY3 CTSG DLC1 F13A1 FCRL1 FOSB FOXP3 HIGD1A RPL37A S100A12

Column: CTM2-11-e364-s007.csv--Unnamed_6
Genes (28): ALCAM ALDH9A1 APOBEC3A ARHGAP15 C3AR1 CA2 CARD8 CCL26 CCL4 CD19 CD200 CD207 CD37 CNPY4 CRTAM CXCR4 DARS1 DCAF12 DNAJC12 ENPP1 FCER1G FCRL3 IDH3A ITGA4 NOTCH3 PGGHG RRP12 UPK3A

Column: CTM2-11-e364-s007.csv--Unnamed_7
Genes (28): ACTG1 AKR7A3 ALOX15 B3GALNT1 BMI1 CASP5 CCL18 CCL5 CCR5 CD300LB CD302 CD3D CD83 CPM CREB1 CSF2RA DOCK9 DRC2 DUSP6 DYNLL1 FCER1A FCGR2A FCGR3B FCRL5 GPR183 IL3RA L1CAM MS4A1

Column: CTM2-11-e364-s007.csv--Unnamed_8
Genes (28): AMT ANXA5 ATP5F1B BBS12 BZW2 CCNB1 CD160 CD209 CD3E CD84 CEACAM3 CNR1 CRTC2 CTSZ EXOSC9 FCGR2B FCN1 FCRL4 FCRLA FGF7 GNAI1 GPR137B GPRC5C LIPA MAGED1 MMP25 NR4A3 TNFRSF17

Column: CTM2-11-e364-s007.csv--Unnamed_9
Genes (26): ARL1 ATP5MG ATP6V1B2 BST1 CCR7 CD33 CD3G CD55 CD63 CNR2 CRTC3 CXCL1 EZH2 FCGR3A FGF2 FKBP4 FTL GRIN1 HAL HDAC9 IL17C LAMP3 LRP1 MYC NUCB2 ST3GAL6

Column: CTM2-11-e364-s007.csv--Unnamed_10
Genes (28): ATIC ATP6V1A CD151 CD36 CD69 CFL1 CFLAR COL4A1 CSF2 CYTH1 DEPDC5 DUSP2 EIF1 FERMT3 GDE1 GLUD1 GNG7 GPR18 HDGFL2 HLA-DQA1 HLA-E HSPA6 IL17F INKA2 LRRC42 NRP2 OFD1 RUNX2

Column: CTM2-11-e364-s007.csv--Unnamed_11
Genes (28): ATP5F1A BCL2L1 CD47 CD8A CDK5 CEBPA CMKLR1 CYLD DAXX DAZAP2 EIF4A1 ESCO2 FFAR2 GM2A GPSM3 HVCN1 IL17RC IL34 ITGA9 KLRC1 KRT86 MARCO MICAL3 OGT OSBPL1A PDE6C PORCN SORL1

Column: CTM2-11-e364-s007.csv--Unnamed_12
Genes (28): ADA2 C1QB CAPZA1 CD48 CETN3 CTBS DAPP1 DGKH ELMO2 ETS1 FPR1 FUT4 GUSB IL10RB IL17RE IL18BP MAK MLST8 MMP12 NCOA4 PDE4B PDIA4 PKD2L2 PSMC4 RNASE3 RUBCN SOX5 SPIB

Column: CTM2-11-e364-s007.csv--Unnamed_13
Genes (27): CD52 CLEC10A CSE1L CXCR1 DLL4 ELMOD3 EXO1 FCRL6 FPR2 FYN GPR65 HLA-DOB ICAM2 IL1RN IL23A IL4R KLRF1 LILRA5 MNDA NCF1 NEFL PHLDA1 S100A4 SERTAD2 SNURF STAT5A UPP1

Column: CTM2-11-e364-s007.csv--Unnamed_14
Genes (26): CD53 CLEC4A DPYD ENTPD5 EXOC6 FLT3LG FRAT2 GEMIN6 GLIPR1 HIVEP2 IL21R IL32 IL5RA ILDR1 ITGAL LGALS1 MRC1 NOL11 PDGFRL PLA2G4A RDX SIGLEC8 SIRPA SPCS3 STAT5B STEAP4

Column: CTM2-11-e364-s007.csv--Unnamed_15
Genes (28): CCNA1 CD59 CSF1R ERBB3 GNLY GPR27 GSS GZMM IARS1 ITGAM KIR2DS1 LAMP2 LONRF3 MAPK7 MARCKSL1 METTL21A MGAM MS4A6A NTRK1 P2RY10 P2RY14 PNOC PTGS1 RAB27B RRAGD SLC6A4 TLR9 TMED2

Column: CTM2-11-e364-s007.csv--Unnamed_16
Genes (27): BTNL8 C5AR2 CD6 CEACAM8 CTSS DACH1 ENG F11R FCRL2 GPT2 HAPLN3 IFITM2 ITK KIR2DS2 KLHL7 LILRB5 MBP PARVG PELO PTGS2 RARA RBMS3 REPS1 SH2D6 SP100 TACSTD2 TOGARAM2

Column: CTM2-11-e364-s007.csv--Unnamed_17
Genes (26): BACH2 CD68 CLIC2 CXCR2 DAPK2 EGR3 FCAR GZMA HLA-DMB INPP5F ITGB1 KIF11 KIR2DS5 KLRG1 KRT80 MMP15 NOS2 PLEK PSAP RNASE2 RNF125 RNF128 SCG2 SYNM TNIP2 TXNIP

Column: CTM2-11-e364-s007.csv--Unnamed_18
Genes (26): ABCA1 ADGRE3 CAVIN2 CD7 COX7A2L CR2 CYRIA DPP4 GZMH HLA-DPA1 HSPA4 IGF1 ITGB2 KNTC1 LAMC1 MS4A2 PILRA PNPLA6 PRSS23 PTGER2 RAB38 SIGLEC1 SRA1 STAP1 TMPRSS3 TNFRSF10C

Column: CTM2-11-e364-s007.csv--Unnamed_19
Genes (23): ABCB1 BASP1 CD96 CREB3L4 FASLG GATA3 GZMK HLA-DPB1 HSPB6 ITGA2B KLF5 LCORL LRRC32 NUF2 PLAU PTGES2 PTGIR SIGLEC14 TAGAP TCL1A TMBIM6 TNFRSF11A TNFRSF6B

Column: CTM2-11-e364-s007.csv--Unnamed_20
Genes (23): ADAMTS12 AKNA BIRC5 CFHR3 CSF1 CSF3R FCGR1A GABARAP IFI16 IGSF6 IL2RB ISM2 LMNB1 LSP1 MC5R PQBP1 PRC1 S100A8 SIGLEC6 ST8SIA4 TOX4 TREM1 ZCCHC2

Column: CTM2-11-e364-s007.csv--Unnamed_21
Genes (21): ANK1 ARHGAP25 CDC25C CHRM3 CSNK2A2 FN1 GPX1 HK3 ITIH2 LCK LIME1 MICA NDUFB9 PSAT1 S100A9 SLC18A2 STAB1 TAL1 TEX264 TREML1 UBA52

Column: CTM2-11-e364-s007.csv--Unnamed_22
Genes (20): AMPD2 ANKRD22 CCL21 CDC7 CLEC7A CSTA FSTL1 IKZF1 KDM4C KRT23 LTK MPL MPZL1 NCAM1 PKM RGS1 RHOA TFEC ULBP1 VNN1

Column: CTM2-11-e364-s007.csv--Unnamed_23
Genes (18): B3GALT2 CD27 CENPF CLTB COL23A1 CSTB FABP1 FES FUCA1 KIR2DS4 NCR2 NFKBIA NKG7 PROK2 RTKN2 SFXN3 SLC25A37 TIPIN

Column: CTM2-11-e364-s007.csv--Unnamed_24
Genes (18): C1orf162 CAMTA1 CD38 COL4A4 CTPS1 CXCR6 FABP5 GBP3 KIRREL3 NPL NRP1 PIK3IP1 RALB SAMSN1 SETD7 SIRPG TNFSF14 TPK1

Column: CTM2-11-e364-s007.csv--Unnamed_25
Genes (17): CCR9 CLEC17A COL5A3 CTSD DHFR FADD FZD2 GLS2 PDCD1LG2 PTRH2 RETNLB SDCBP SELL SIK1 SMAD4 TREML4 UQCRB

Column: CTM2-11-e364-s007.csv--Unnamed_26
Genes (17): CD40 CLEC9A DAB1 EVI5 FST GASK1B GRB2 MFAP3L NFATC2IP PDCD6 RNF141 STX4 TIMM13 TRAT1 TRIB2 USP9Y VNN2

Column: CTM2-11-e364-s007.csv--Unnamed_27
Genes (14): DLEU7 GATA2 GSTA4 HNMT LST1 MICB MINPP1 PRDX1 PTGDR2 SEC14L1 TRADD WIPF1 XPO6 ZAP70

Column: CTM2-11-e364-s007.csv--Unnamed_28
Genes (13): BCL2 CLEC4C DOC2B GMPR HELLS IFT80 KIR2DL1 MSRB1 RAE1 RPS24 SLC15A3 VIM ZCRB1

Column: CTM2-11-e364-s007.csv--Unnamed_29
Genes (11): CD4 CDC5L EMP1 EMP3 HDC IL26 KIR2DL3 RAET1E RPS7 TNFAIP2 XRCC6

Column: CTM2-11-e364-s007.csv--Unnamed_30
Genes (10): CD300LF F12 FGF18 HEY1 KIR3DL1 LAIR2 NME8 RPS9 SIGLEC7 UBD

Column: CTM2-11-e364-s007.csv--Unnamed_31
Genes (9): ABTB1 ACTR3 DBNL FRMD4A FURIN FUT5 HOXA1 KIR3DL2 SIGLEC9

Column: CTM2-11-e364-s007.csv--Unnamed_32
Genes (9): CCL13 CRYBB1 FZR1 GAB3 HS2ST1 KLHL21 NCR1 RAB1A TYRO3

Column: CTM2-11-e364-s007.csv--Unnamed_33
Genes (7): CHST12 FOSL1 GATM HRH1 HS3ST1 PHRF1 SLA

Column: CTM2-11-e364-s007.csv--Unnamed_34
Genes (7): BCL11B CLIC3 GFPT2 HLA-DQA2 IGFBP5 TSLP WNT5B

Column: CTM2-11-e364-s007.csv--Unnamed_35
Genes (6): CDH3 GPR25 IVNS1ABP KANK2 SIGLEC5 SLC7A7

Column: CTM2-11-e364-s007.csv--Unnamed_36
Genes (6): GREM2 KIR2DL2 LDB3 MYL6B SLAMF9 SPP1

Column: CTM2-11-e364-s003.docx-0-Gene_symbol
Caption: and a VIF smaller than 2 were selected for modeling using Cox model (Table **S2**)  Table S2 Summary of eight genes selected for modeling  Click here for additional data file
Genes (8): ACSL3 ALOX15 DPP4 GCLC NCOA4 SLC11A2 SLC3A2 VDAC2

Column: CTM2-11-e364-s003.docx-0-Ensembl_ID
Caption: and a VIF smaller than 2 were selected for modeling using Cox model (Table **S2**)  Table S2 Summary of eight genes selected for modeling  Click here for additional data file
Genes (7): ACSL3 ALOX15 DPP4 GCLC NCOA4 SLC11A2 VDAC2

Column: CTM2-11-e364-s006.xlsx-Sheet1-Table_S1_Full_List_of_Ferroptosis-Related_Genes
Caption: Ferroptosis‐related genes were selected based on the ferroptosis database (http://www.zhounan.org/ferrdb/) and literature review (Table **S1**)  Table S1 Full List of Ferroptosis‐Related Genes  Click here for additional data file
Genes (260): ABCC1 ACACA ACO1 ACSF2 ACSL3 ACSL4 ACVR1B AGPAT3 AIFM2 AKR1C1 AKR1C2 AKR1C3 ALB ALOX12 ALOX12B ALOX15 ALOX15B ALOX5 ALOXE3 ANGPTL7 ANO6 ARRDC3 ASNS ATF3 ATF4 ATG13 ATG16L1 ATG3 ATG4D ATG5 ATG7 ATM ATP5MC3 ATP6V1G2 AURKA BACH1 BAP1 BECN1 BID BMAL1 BNIP3 BRD4 CA9 CAPG CARS1 CAV1 CD44 CDKN1A CDKN2A CDO1 CEBPG CHAC1 CHMP5 CHMP6 CISD1 CISD2 CP CS CXCL2 CYBB DDIT3 DDIT4 DNAJB6 DPP4 DRD4 DRD5 DUOX1 DUOX2 DUSP1 EGFR EGLN2 EIF2AK4 EIF2S1 ELAVL1 EMC2 ENPP2 EPAS1 FADS2 FANCD2 FBXW7 FDFT1 FH FLT3 FTH1 FTL FTMT G6PD GABARAPL1 GABARAPL2 GABPB1 GCH1 GCLC GCLM GDF15 GLS2 GOT1 GPT2 GPX2 GPX4 GSS HAMP HAVCR1 HBA1 HELLS HERPUD1 HIC1 HIF1A HILPDA HMGB1 HMGCR HMOX1 HNF4A HRAS HSBP1 HSD17B11 HSF1 HSPA5 HSPB1 IDH1 IFNG IL33 IL6 IPO7 IREB2 ISCU JDP2 JUN KEAP1 KLHL24 KRAS LAMP2 LOC102724560 LONP1 LPCAT3 LPIN1 LURAP1L MAFG MAP1LC3A MAP1LC3B MAP1LC3C MAP3K5 MAPK1 MAPK14 MAPK3 MAPK8 MAPK9 MIOX MT1G MT3 MTDH MTOR MUC1 MYB NCF2 NCOA4 NF2 NFE2L2 NFS1 NGB NNMT NOS2 NOX1 NOX3 NOX4 NQO1 NRAS OTUB1 OXSR1 PANX1 PANX2 PCBP1 PCBP2 PCK2 PEBP1 PGD PHKG2 PIK3CA PLIN2 PLIN4 PML PRDM11 PRDX1 PRDX6 PRKAA1 PRKAA2 PRNP PROM2 PSAT1 PTGS2 RB1 RELA RGS4 RIPK1 RPL8 RRM2 SAT1 SAT2 SCD SCP2 SELENOS SESN2 SETD1B SIRT1 SLC11A2 SLC1A4 SLC1A5 SLC2A1 SLC2A12 SLC2A14 SLC2A3 SLC2A6 SLC2A8 SLC38A1 SLC39A14 SLC3A2 SLC40A1 SLC7A11 SLC7A5 SNX4 SOCS1 SP1 SQLE SQSTM1 SRC SRXN1 STAT3 STEAP3 STMN1 TAFAZZIN TF TFAP2C TFR2 TFRC TGFBR1 TLR4 TMBIM4 TNFAIP3 TP53 TP63 TRIB3 TSC22D3 TUBE1 TXNIP TXNRD1 UBC ULK1 ULK2 VDAC2 VDAC3 VEGFA VLDLR WIPI1 WIPI2 XBP1 YWHAE YY1AP1 ZEB1 ZFP36 ZFP69B ZNF419

Column: CTM2-11-e364-s006.xlsx-Sheet1-Unnamed_1
Genes (260): ABCC1 ACACA ACO1 ACSF2 ACSL3 ACSL4 ACVR1B AGPAT3 AIFM2 AKR1C1 AKR1C2 AKR1C3 ALB ALOX12 ALOX12B ALOX15 ALOX15B ALOX5 ALOXE3 ANGPTL7 ANO6 ARRDC3 ASNS ATF3 ATF4 ATG13 ATG16L1 ATG3 ATG4D ATG5 ATG7 ATM ATP5MC3 ATP6V1G2 AURKA BACH1 BAP1 BECN1 BID BMAL1 BNIP3 BRD4 CA9 CAPG CARS1 CAV1 CBS CD44 CDKN1A CDKN2A CDO1 CEBPG CHAC1 CHMP5 CHMP6 CISD1 CISD2 CP CS CXCL2 CYBB DDIT3 DDIT4 DNAJB6 DPP4 DRD4 DRD5 DUOX1 DUOX2 DUSP1 EGFR EGLN2 EIF2AK4 EIF2S1 ELAVL1 EMC2 ENPP2 EPAS1 FADS2 FANCD2 FBXW7 FDFT1 FH FLT3 FTH1 FTL FTMT G6PD GABARAPL1 GABARAPL2 GABPB1 GCH1 GCLC GCLM GDF15 GLS2 GOT1 GPT2 GPX2 GPX4 GSS HAMP HAVCR1 HBA1 HELLS HERPUD1 HIC1 HIF1A HILPDA HMGB1 HMGCR HMOX1 HNF4A HRAS HSBP1 HSD17B11 HSF1 HSPA5 HSPB1 IDH1 IFNG IL33 IL6 IPO7 IREB2 ISCU JDP2 JUN KEAP1 KLHL24 KRAS LAMP2 LONP1 LPCAT3 LPIN1 LURAP1L MAFG MAP1LC3A MAP1LC3B MAP1LC3C MAP3K5 MAPK1 MAPK14 MAPK3 MAPK8 MAPK9 MIOX MT1G MT3 MTDH MTOR MUC1 MYB NCF2 NCOA4 NF2 NFE2L2 NFS1 NGB NNMT NOS2 NOX1 NOX3 NOX4 NOX5 NQO1 NRAS OTUB1 OXSR1 PANX1 PANX2 PCBP1 PCBP2 PCK2 PEBP1 PGD PHKG2 PIK3CA PLIN2 PLIN4 PML PRDM11 PRDX1 PRDX6 PRKAA1 PRKAA2 PRNP PROM2 PSAT1 PTGS2 RB1 RELA RGS4 RIPK1 RPL8 RRM2 SAT1 SAT2 SCD SCP2 SELENOS SESN2 SETD1B SIRT1 SLC11A2 SLC1A4 SLC1A5 SLC2A1 SLC2A12 SLC2A14 SLC2A3 SLC2A6 SLC2A8 SLC38A1 SLC39A14 SLC3A2 SLC40A1 SLC7A11 SLC7A5 SNX4 SOCS1 SP1 SQLE SQSTM1 SRC SRXN1 STAT3 STEAP3 STMN1 TF TFAP2C TFR2 TFRC TGFBR1 TLR4 TMBIM4 TNFAIP3 TP53 TP63 TRIB3 TSC22D3 TUBE1 TXNIP TXNRD1 UBC ULK1 ULK2 VDAC2 VDAC3 VEGFA VLDLR WIPI1 WIPI2 XBP1 YWHAE YY1AP1 ZEB1 ZFP36 ZFP69B ZNF419
